Paper: PMC4240498
Gene lists read by software from the paper's tables and supplementary files (Rummagene). Names were converted to human gene symbols, whatever the organism studied; row order is not kept.

Column: or-32-06-2327.nxml--Gene; or-32-06-2327.pdf-1-Gene
Caption: A total of 35 genes (**Table II**)  Genes infraexpressed in meningioma and schwannoma when compared with their respective control tissueSAA1INHBAPCDH18PTGISHHIPAQP9TCEAL2S100A12PDE3AS100A9PAK3SLC16A7PI16MGST1FGFR2TRPM3PDZRN4THBS4STEAP4DCLK1ZNF385DCXCL2FABP4IL6SELESLC14A1APLNRADH1BADCYAP1R1RND1ADAMTS1HSPB8AOC3RGS4STMN2
Genes (35): SAA1, FABP4, AOC3, PI16, HHIP, AQP9, INHBA, S100A12, SLC14A1, MGST1, S100A9, ZNF385D, SLC16A7, SELE, STMN2, PAK3, APLNR, PCDH18, HSPB8, PTGIS, THBS4, FGFR2, ADH1B, CXCL2, ADCYAP1R1, RGS4, TCEAL2, TRPM3, STEAP4, PDE3A, DCLK1, ADAMTS1, PDZRN4, RND1, IL6

Column: or-32-06-2327.pdf-0-Gene
Genes (43): SBSPON, FLRT3, CYBB, FCGR1A, LAMB1, APOBEC3C, C3AR1, CX3CR1, PROS1, FRAS1, LHFPL2, TRIM22, FCGBP, OTULINL, CCND1, P2RY13, C1QA, ANKRD22, TREM2, HLA-DPA1, HLA-DQA1, CDH1, PAPPA, GPR34, C3, ITPR3, LGALS3BP, PTCHD4, MET, WIPI1, HPGDS, PDGFD, MS4A6A, GFRA1, TLR7, SLIT2, ALCAM, HLA-DPB1, SLFN12, CD84, CD4, CSF1R, CD86
